Paper: PMC11905417
Gene lists read by software from the paper's tables and supplementary files (Rummagene). Names were converted to human gene symbols, whatever the organism studied; row order is not kept.

Column: jcav16p1987s1.pdf-3-Unnamed_0
Genes (14): RAN RACGAP1 RPA3 CDC20 UBE2C ILF2 TXN CKS1B BUB3 PTTG1 KPNA2 RFC5 CDC7 CCNA2
